Paper: PMC6905859
Source: Rummagene, which extracts columns of genes from supplementary tables. Genes are given as human symbols even where the study used another organism, and not in the table's order.

Column: aax7331_Table_S1.xlsx-microglial_marker_genes-gene
Caption: Table S1
Genes (1191): A1BG A2M ABCA1 ABCB4 ABCC3 ABCC4 ABCC6 ABHD11 ABHD15 ABHD3 ABI3 ABRAXAS1 ACAP2 ACCS ACRBP ACSL1 ACSM5 ADA2 ADAM17 ADAM28 ADAMTSL4 ADAP2 ADAT2 ADCY7 ADGRD1 ADGRE2 ADGRG1 ADM ADORA3 ADPGK ADPRH ADRB2 AEN AGER AGO3 AIF1 AKAP13 AKNA AKR1A1 AKR1B1 ALDH3B1 ALOX15B ALOX5 ALOX5AP ALPK1 ANG ANGPTL6 ANKMY1 ANKRD10 ANKRD44 ANXA4 AOAH APBB1IP APMAP APOBEC3C APOBEC3D APOBEC3F APOBEC3G APOBR APOC1 APOC4 ARAP1 ARHGAP15 ARHGAP22 ARHGAP24 ARHGAP25 ARHGAP27 ARHGAP30 ARHGAP45 ARHGAP9 ARHGDIB ARHGEF1 ARHGEF19 ARHGEF40 ARID3A ARID5A ARPC1B ARPC3 ARRB2 ARRDC1 ARSA ARSB ASAH1 ASGR2 ATAD2B ATF7IP ATG10 ATG16L2 ATG7 ATP10D ATP2A3 ATP8B3 ATP8B4 ATXN7L1 AUP1 AXL B2M B3GNT5 B4GALT1 BACH1 BANP BARD1 BATF3 BAZ1A BCL2L11 BCL2L12 BCL3 BHLHE41 BIN2 BLNK BMF BMP2K BNIP2 BST2 BTAF1 BTBD19 BTG2 BTN2A2 BTN3A2 C12orf75 C14orf119 C19orf38 C1QA C1QB C1QC C1RL C1orf162 C2 C3 C3AR1 C5AR1 C6orf62 CABLES1 CACNA2D4 CALHM2 CALHM6 CAPG CAPZA1 CARD11 CARD16 CARD6 CARD8 CARD9 CASP1 CASP10 CASP4 CASP8 CASS4 CATIP CCDC88B CCL2 CCND1 CCNH CCR1 CCRL2 CD14 CD163 CD274 CD300A CD302 CD37 CD4 CD40 CD53 CD55 CD58 CD68 CD74 CD84 CD86 CD93 CDC42SE1 CDCP1 CDK2 CDK6 CDKN1A CDKN2A CEBPA CEBPB CEBPD CELF2 CEPT1 CFAP74 CFB CFD CFH CFLAR CGAS CH25H CHCHD7 CHD7 CHD9 CHEK2 CHRNE CHST14 CIDEB CIITA CIMAP1B CISH CKLF CLEC2B CLEC2D CLEC4A CLEC7A CLIC1 CLN5 CMKLR1 CMTM3 CMTM6 CMTM7 CMTR2 CNFN CNPY3 CNTRL COL8A2 COLGALT1 COMMD10 COQ2 CORO1A COTL1 CPED1 CPM CPVL CRACR2A CRADD CREB1 CREB3L2 CREG1 CRLF3 CRTAP CRYBB1 CSF1R CSF3R CSK CSKMT CTBS CTC1 CTNS CTSB CTSC CTSD CTSH CTSS CTSZ CTTNBP2 CTTNBP2NL CX3CR1 CXCL12 CXCL16 CXCR4 CXXC1 CYB561A3 CYB561D2 CYB5R4 CYBA CYBC1 CYFIP1 CYP2S1 CYRIB CYTH4 DAB2 DAGLB DALRD3 DCLRE1C DDB2 DDIT4 DDOST DDX5 DDX60L DEF6 DENND1C DENND2D DENND3 DERL3 DHRS3 DHRS7 DISC1 DISP1 DLEC1 DNAJB1 DNAJC3 DNASE2 DOCK2 DOCK4 DOCK8 DOK1 DOK3 DPAGT1 DPEP2 DPH6 DPYD DRAM2 DSC2 DSE DTX2 DTX3L DUOX2 DUSP1 DUSP6 DZIP1L EAF2 EBI3 EEF2KMT EFNA4 EGR1 EHBP1L1 EHD4 EIF3G EIF4A1 EIF4EBP1 ELF1 ELK3 ELK4 ELL ELMO3 ELOVL1 EMB EML4 ENG ENGASE ENO3 ENPP1 ENTPD1 EPSTI1 ERAP1 ERAP2 ERN1 ERV3-1 ESYT1 ETNK1 ETV6 EVI2B F11R F13A1 FAABTP FAM110A FAM111A FAM149A FAM241A FAM78A FAM86B1 FANCD2 FBP1 FCER1G FCGBP FCGR1A FCGR2A FCGR3A FCGRT FCHSD1 FER FERMT3 FES FEZ2 FGD2 FGD3 FGD4 FGL1 FGL2 FGR FHOD1 FLI1 FLVCR2 FMN1 FMNL1 FMNL3 FMO5 FOLR2 FOS FOSB FOSL1 FOXN3 FOXP2 FRMD4A FRMD4B FTL FUCA1 FUOM FXYD5 FYB1 FZD2 GAA GAL3ST4 GALNT10 GALNT6 GBGT1 GBP2 GBP3 GCNT1 GCNT2 GDAP2 GDPD3 GGTA1 GIMAP1 GIMAP2 GIMAP4 GIMAP5 GIMAP6 GIMAP7 GIMAP8 GIPC3 GIT2 GLB1 GLDN GLIPR1 GLYCTK GMFG GMIP GNA15 GNB4 GNG10 GNG5 GNGT2 GNLY GNS GOLM1 GPATCH2L GPC2 GPN3 GPR132 GPSM3 GPX1 GRAP GRAPL GRN GSDMD GSTM2 GUSB GYPC H2AC19 H2AC25 H2AC6 H2BC12 H2BC21 H2BC5 H3-3B H4C14 H4C15 H4C3 H4C5 HAAO HACD4 HAMP HAUS4 HAUS8 HAVCR2 HCK HCLS1 HCST HDAC9 HELZ HERC3 HERPUD1 HEXA HFE HHEX HK2 HK3 HLA-A HLA-B HLA-C HLA-DMA HLA-DMB HLA-DOA HLA-DPA1 HLA-DPB1 HLA-DRA HLA-DRB1 HLA-E HLA-F HLX HMOX1 HNMT HNRNPF HNRNPH1 HPS1 HPSE HSPA1A HSPA1B HSPA6 HSPBAP1 ICAM1 ID2 IER2 IER3 IER5 IFI16 IFI30 IFI44 IFI44L IFNGR1 IGF1 IGFLR1 IKBIP IKBKB IKBKE IKZF1 IKZF2 IL10RA IL10RB IL15 IL15RA IL16 IL17RA IL18 IL18BP IL1RAP IL4R IL6R INKA1 INPP5D IPO4 IQGAP2 IRAG2 IRAK3 IRAK4 IRF1 IRF5 IRF7 IRF8 IRF9 ITGA5 ITGAL ITGAM ITGAX ITGB2 ITGB7 ITPR2 ITPRIP ITPRIPL2 JAK3 JUNB KBTBD12 KCNE3 KCNJ5 KCNK13 KCNK6 KCNMB1 KCNN4 KCNQ1 KCTD12 KIAA2013 KLF6 KLHL28 LACTB2 LAG3 LAIR1 LAP3 LAPTM5 LAT2 LATS1 LCOR LCORL LCP1 LCP2 LENG1 LGALS9 LHFPL2 LILRA2 LILRB1 LILRB4 LIMD1 LIMS1 LIPA LMO1 LOXL3 LPAR2 LPAR5 LPAR6 LPCAT2 LPP LPXN LRCH4 LRMDA LRRC25 LRRC34 LRRC75A LRRK1 LSP1 LST1 LTB4R LTBP2 LTBR LTC4S LY75 LY86 LY96 LYL1 LYN LYVE1 LYZ M6PR MAB21L3 MAF MAFB MAML3 MAN2B1 MANBA MAP3K14 MAP3K8 MAP4K1 MAPKAPK3 MAVS MCM5 MCM9 MDM4 MED12L MERTK MFNG MFSD1 MFSD11 MGAT4A MGST2 MICAL1 MICB MIF4GD MIS18BP1 MKNK1 MLKL MLX MLXIPL MMP14 MMP2 MMS22L MNDA MOB1A MOB3C MPEG1 MPPE1 MR1 MRC2 MRE11 MS4A14 MS4A6A MS4A7 MSH5 MSLN MSR1 MTAP MTCL2 MTHFD1L MTHFD2 MTSS1 MUS81 MX2 MYC MYCBP MYCL MYD88 MYO15B MYO1F MYO1G MYO7A MYO9B MYOF N4BP2 NAALADL2 NABP1 NAGA NAGPA NAIP NAPSA NBEAL1 NBEAL2 NBPF11 NCF1 NCF2 NCF4 NCKAP1L NCSTN NFAM1 NFATC1 NFATC2 NFKB1 NFKB2 NFKBIA NFKBID NFKBIZ NHLRC1 NHLRC2 NIBAN1 NINJ1 NLRC5 NLRP1 NLRP3 NMI NOD1 NOP10 NPC2 NPL NR4A2 NRM NRP2 NRROS NT5C NTPCR NUAK2 NUBP1 NUDT17 NUMB NUP85 OAS1 OAS2 OLFML2B OLFML3 OLR1 ORMDL1 ORMDL2 OSBPL3 OSCAR OST4 OTULINL OXA1L OXER1 P2RX4 P2RX7 P2RY13 P3H2 P4HA1 PABPC1 PABPC1L PAG1 PALD1 PARP10 PARP12 PARP14 PARP15 PARP4 PARP8 PARP9 PARVG PAXX PCDH12 PCED1B PCK2 PDCD11 PDE3B PDGFB PDK1 PDPN PDS5A PFKFB3 PGGHG PGGT1B PGM2 PGM5 PHC3 PHYHD1 PIAS1 PIAS3 PIEZO1 PIGO PIK3AP1 PIK3CD PIK3R5 PIK3R6 PILRA PIM1 PLA2G15 PLA2G4A PLA2G4B PLA2G7 PLAGL1 PLAU PLAUR PLB1 PLBD1 PLCB2 PLCG2 PLD1 PLD4 PLEK PLEKHO1 PLK3 PLSCR1 PLVAP PLXDC2 PLXNB2 PMAIP1 PMFBP1 PNP POGLUT1 POLD1 POLD4 POLM POLR3E PON3 POU2F2 PPCDC PPM1N PPP1R13L PPP1R15A PPP1R18 PPP1R3B PPT1 PRAM1 PRDM1 PRIM1 PRIM2 PRKCD PRKCH PRKD3 PRMT2IP PROCR PROS1 PRPF40A PRRG4 PSD4 PSMB8 PSMB9 PSME1 PSMG2 PSTPIP1 PSTPIP2 PTAFR PTBP3 PTGR1 PTGS1 PTPN18 PTPN2 PTPN6 PTPRC PTPRE PTPRJ PYCARD PYGL RAB20 RAB32 RAB33B RAB3IL1 RAB43 RAC2 RACK1 RAD51B RASAL3 RASGEF1C RASGRP4 RASSF1 RASSF4 RASSF5 RASSF7 RB1 RBIS RBM39 RBM47 RCBTB2 RCN3 RCOR1 RCSD1 REEP4 REL RELT RFT1 RGL3 RGS10 RGS16 RGS19 RGS2 RHBDF2 RHOG RIN2 RIN3 RIPK3 RNASE6 RNASET2 RNF122 RNF130 RNF135 RNF138 RNF144B RNF166 RNF213 RNF217 RNFT1 RPL21 RPN2 RPS17 RPS19 RPS26 RPS6KA1 RREB1 RUBCNL RUMY2 RUNX1 RUNX2 RUNX3 RYR1 S100A11 S100A4 S100A8 S100A9 SAMD9 SAMD9L SAMSN1 SAPCD1 SBNO2 SCAMP2 SCARF1 SCIN SCPEP1 SECTM1 SELL SELPLG SERINC3 SERPINA1 SERPINB1 SERPINB9 SERPINE1 SERPINF2 SF3B1 SFMBT2 SFT2D2 SFXN2 SH2B3 SH2D4A SH3BGRL3 SH3BP2 SH3D19 SH3TC1 SHKBP1 SHMT1 SHPRH SIGLEC10 SIGLEC8 SINHCAF SIPA1 SKAP2 SLA SLC11A1 SLC12A7 SLC12A9 SLC15A3 SLC16A13 SLC16A3 SLC17A9 SLC1A5 SLC23A3 SLC24A1 SLC25A19 SLC25A35 SLC25A37 SLC25A45 SLC26A6 SLC29A1 SLC29A3 SLC2A5 SLC2A9 SLC37A4 SLC40A1 SLC43A3 SLC46A1 SLC49A3 SLC50A1 SLC66A3 SLC7A6 SLC7A6OS SLC7A7 SLC8B1 SLC9A9 SLCO2B1 SLFN11 SLFN12 SLFN13 SMAD5 SMAD6 SMAD7 SMAGP SMCO4 SNAP23 SNX2 SNX29 SOAT1 SOCS6 SORL1 SP100 SP110 SP140 SP140L SPATA13 SPATA6 SPC25 SPCS1 SPDYE2 SPI1 SPINT1 SPN SPP1 SPPL2A SPRYD4 SPTLC2 SQOR SRGAP1 SRGAP2 SRGAP2B SRGAP2C SRGN SRRD SSH1 SSH2 SSR1 SSR3 ST14 ST3GAL6 ST6GAL1 ST6GALNAC3 ST8SIA4 STAB1 STAC3 STAG3 STARD5 STAT5A STAT6 STEAP3 STING1 STK10 STK3 STK32B STK4 STT3A STX11 STXBP2 SUSD3 SUSD6 SWSAP1 SYK SYNGR2 SYT6 SYTL3 TAL1 TAP1 TAP2 TAPBP TAPBPL TBC1D10C TBX19 TBXAS1 TCF12 TCIRG1 TCN2 TEFM TENM4 TENT5A TEP1 TET2 TET3 TFPI TGFB1 TGFBI TGFBR1 TGFBR2 TGIF2 THBD THEMIS2 THOC6 TIFA TIGAR TIPE2 TLE3 TLR10 TLR2 TLR5 TLR6 TM6SF1 TMBIM4 TMC6 TMC8 TMCO4 TMCO6 TMEM106A TMEM109 TMEM119 TMEM150A TMEM154 TMEM176A TMEM176B TMEM179B TMEM219 TMEM220 TMEM255B TMEM273 TMEM35B TMEM39A TMEM51 TMEM86A TMIGD2 TMX1 TNFAIP2 TNFAIP3 TNFAIP8 TNFRSF10A TNFRSF10B TNFRSF10D TNFRSF11B TNFRSF12A TNFRSF14 TNFRSF1A TNFRSF1B TNFSF10 TNFSF13 TNFSF13B TOR4A TP53I11 TP53I13 TP53INP1 TPK1 TPP1 TRABD TRAF3IP3 TREM2 TRIB1 TRIM14 TRIM21 TRIM22 TRIM25 TRIM38 TRIM5 TRPM2 TRPT1 TRPV2 TSPAN14 TSPO TTC7A TTF2 TTLL4 TUBA1C TXNDC17 TYMP TYROBP UBA52 UBA7 UCP2 ULK4 UNC13D UNC93B1 USP15 USP6 USP6NL UTP15 UTP6 VAMP8 VASH1 VASP VAV1 VMO1 VMP1 VSIR VWA5A WDFY2 WDFY4 WNT5A XAF1 XRCC3 ZBED6 ZBTB37 ZC3H12A ZC3H12D ZDHHC12 ZFHX3 ZFP36 ZFP36L1 ZFP36L2 ZFP90 ZKSCAN8 ZMYND15 ZNF100 ZNF124 ZNF143 ZNF207 ZNF208 ZNF217 ZNF333 ZNF347 ZNF431 ZNF460 ZNF467 ZNF469 ZNF490 ZNF562 ZNF563 ZNF660 ZNF677 ZNF678 ZNF710 ZNF737 ZNF780A ZNF814 ZNF816 ZNF836 ZNF85 ZNF90 ZSCAN25

Column: aax7331_Table_S1.xlsx-astrocyte_marker_genes-gene
Caption: Table S1
Genes (199): A2M AASS ABCB9 ABHD3 ACAA2 ACAT2 ACOT11 ACSBG1 ACSL3 ACSL6 ADD3 ADHFE1 AGL AGT AKT2 ALDH1L1 ALDH6A1 ALPK1 APPL2 AQP4 AQP9 ARHGEF26 ATP13A4 ATP1A2 ATP1B2 BDH2 BGLAP BMPR1B BTBD17 C19orf38 C2orf72 CBS CCDC80 CD44 CHST2 CIDEB CLDN10 CLU CROT CTH CYP7B1 DDHD1 DDO DENND4C DHRS11 DIO2 DOK7 DTNA EGFR ELOVL2 ELOVL5 EMX2 ENTPD2 EPS8 ETNPPL EZR F3 FADS2 FAM181A FAM181B FAM20A FGD6 FGFR3 FGFRL1 FJX1 FKBP10 FLT3LG FXYD1 FZD2 FZD7 GABRG1 GAS1 GASK1A GDF10 GFAP GHR GJB6 GLDC GLI2 GLI3 GLIPR2 GLUD1 GPLD1 GRAMD2B GRHL1 GRIN2C GSTM3 GSTM5 HAPLN1 HOPX HSD11B1 ID4 IGDCC4 IGFBP5 ITGA7 KCTD14 KLF15 LCAT LFNG LGI4 LGR4 LHX2 LIX1 LPIN3 LPP MFGE8 MLC1 MMP14 MYORG NAAA NDRG2 NPHP3 NR1H3 NR2E1 NRARP NTRK2 NTSR2 NWD1 OAF OPLAH OTX1 PAPSS2 PAQR7 PAQR8 PAX6 PCSK6 PDK4 PEX11G PHKG1 PLA2G7 PLCD4 PLXNB1 PPARA PPIL6 PPP1R3C PRDX6 PRELP PRKD1 PRODH PRR5 PSD2 PTCH1 PXMP2 PYGB RETSAT RFTN2 RFX2 S1PR1 SCARA3 SDC4 SDSL SEMA4B SERHL2 SFXN5 SHPK SLC12A4 SLC14A1 SLC15A2 SLC1A2 SLC1A3 SLC1A4 SLC22A4 SLC25A18 SLC27A1 SLC38A3 SLC39A12 SLC41A1 SLC4A4 SLC6A11 SLC7A10 SLCO1C1 SMIM3 SMPD2 SMPDL3A SOAT1 SORCS2 SOX21 SOX9 SPAG1 ST3GAL4 STAG3 SYCP2 SYDE2 TAF4B TLCD1 TMEM51 TMEM52 TRPS1 TST TTPA TTYH1 UCP3 UGP2 UPP1 UTP14C VAV3 WNT7B ZBTB20 ZNRF3
